Gene lists read by software from the paper's tables and supplementary files (Rummagene). Names were converted to human gene symbols, whatever the organism studied; row order is not kept.

Genes (240): ABCC1 ACO1 ACSF2 ACSL3 ACSL4 ACVR1B AGPAT3 AIFM2 AKR1C1 AKR1C2 AKR1C3 ALB ALOX12 ALOX12B ALOX15 ALOX15B ALOX5 ALOXE3 ANGPTL7 ANO6 ARRDC3 ASNS ATF3 ATF4 ATG13 ATG16L1 ATG3 ATG4D ATG5 ATG7 ATM ATP5MC3 ATP6V1G2 AURKA BACH1 BAP1 BECN1 BID BMAL1 BNIP3 BRD4 CA9 CAPG CARS1 CAV1 CBS CD44 CDKN1A CDKN2A CDO1 CEBPG CHAC1 CHMP5 CHMP6 CISD1 CISD2 CS CXCL2 CYBB DDIT3 DDIT4 DNAJB6 DPP4 DRD4 DRD5 DUOX1 DUOX2 DUSP1 EGFR EGLN2 EIF2AK4 EIF2S1 ELAVL1 EMC2 ENPP2 EPAS1 FADS2 FANCD2 FBXW7 FH FLT3 FTH1 FTL FTMT G6PD GABARAPL1 GABARAPL2 GABPB1 GCH1 GCLC GDF15 GLS2 GOT1 GPT2 GPX2 GPX4 HAMP HAVCR1 HBA1 HELLS HERPUD1 HIC1 HIF1A HILPDA HMGB1 HMOX1 HNF4A HRAS HSD17B11 HSF1 HSPA5 HSPB1 IDH1 IFNG IL33 IL6 IREB2 ISCU JDP2 JUN KEAP1 KLHL24 KRAS LAMP2 LONP1 LPCAT3 LPIN1 LURAP1L MAFG MAP1LC3A MAP3K5 MAPK1 MAPK14 MAPK3 MAPK8 MAPK9 MIOX MT1G MT3 MTDH MTOR MUC1 MYB NCF2 NCOA4 NF2 NFE2L2 NFS1 NGB NNMT NOS2 NOX1 NOX3 NOX4 NOX5 NQO1 NRAS OTUB1 OXSR1 PANX1 PCK2 PEBP1 PGD PHKG2 PIK3CA PLIN2 PLIN4 PML PRDX1 PRDX6 PRKAA1 PRKAA2 PROM2 PSAT1 PTGS2 RB1 RELA RGS4 RIPK1 RPL8 RRM2 SAT1 SCD SCP2 SELENOS SESN2 SETD1B SIRT1 SLC1A4 SLC1A5 SLC2A1 SLC2A12 SLC2A14 SLC2A3 SLC2A6 SLC2A8 SLC38A1 SLC3A2 SLC40A1 SLC7A11 SLC7A5 SNX4 SOCS1 SP1 SQSTM1 SRC SRXN1 STAT3 STEAP3 STMN1 TF TFAP2C TFR2 TFRC TGFBR1 TLR4 TMBIM4 TNFAIP3 TP53 TP63 TRIB3 TSC22D3 TUBE1 TXNIP TXNRD1 UBC ULK1 ULK2 VDAC2 VEGFA VLDLR WIPI1 WIPI2 XBP1 YWHAE YY1AP1 ZEB1 ZFP36 ZFP69B ZNF419
Column: ijbsv17p0702s1.xlsx-Table_S1-Driver
Caption: Supplementary tables  Click here for additional data file

Genes (240): ABCC1 ACO1 ACSF2 ACSL3 ACSL4 ACVR1B AGPAT3 AIFM2 AKR1C1 AKR1C2 AKR1C3 ALB ALOX12 ALOX12B ALOX15 ALOX15B ALOX5 ALOXE3 ANGPTL7 ANO6 ARRDC3 ASNS ATF3 ATF4 ATG13 ATG16L1 ATG3 ATG4D ATG5 ATG7 ATM ATP5MC3 ATP6V1G2 AURKA BACH1 BAP1 BECN1 BID BMAL1 BNIP3 BRD4 CA9 CAPG CARS1 CAV1 CBS CD44 CDKN1A CDKN2A CDO1 CEBPG CHAC1 CHMP5 CHMP6 CISD1 CISD2 CS CXCL2 CYBB DDIT3 DDIT4 DNAJB6 DPP4 DRD4 DRD5 DUOX1 DUOX2 DUSP1 EGFR EGLN2 EIF2AK4 EIF2S1 ELAVL1 EMC2 ENPP2 EPAS1 FADS2 FANCD2 FBXW7 FH FLT3 FTH1 FTL FTMT G6PD GABARAPL1 GABARAPL2 GABPB1 GCH1 GCLC GDF15 GLS2 GOT1 GPT2 GPX2 GPX4 HAMP HBA1 HELLS HERPUD1 HIC1 HIF1A HILPDA HMGB1 HMOX1 HNF4A HRAS HSD17B11 HSF1 HSPA5 HSPB1 IDH1 IFNG IL33 IL6 IREB2 ISCU JDP2 JUN KEAP1 KLHL24 KRAS LAMP2 LONP1 LPCAT3 LPIN1 LURAP1L MAFG MAP1LC3A MAP3K5 MAPK1 MAPK14 MAPK3 MAPK8 MAPK9 MIOX MT1G MT3 MTDH MTOR MUC1 MYB NCF2 NCOA4 NF2 NFE2L2 NFS1 NGB NNMT NOS2 NOX1 NOX3 NOX4 NOX5 NQO1 NRAS OTUB1 OXSR1 PANX1 PCK2 PEBP1 PGD PHKG2 PIK3CA PLIN2 PLIN4 PML PRDX1 PRDX6 PRKAA1 PRKAA2 PROM2 PSAT1 PTGS2 RB1 RELA RGS4 RIPK1 RPL8 RRM2 SAT1 SCD SCP2 SELENOS SESN2 SETD1B SIRT1 SLC1A4 SLC1A5 SLC2A1 SLC2A12 SLC2A14 SLC2A3 SLC2A6 SLC2A8 SLC38A1 SLC3A2 SLC40A1 SLC7A11 SLC7A5 SNX4 SOCS1 SP1 SQSTM1 SRC SRXN1 STAT3 STEAP3 STMN1 TAFAZZIN TF TFAP2C TFR2 TFRC TGFBR1 TLR4 TMBIM4 TNFAIP3 TP53 TP63 TRIB3 TSC22D3 TUBE1 TXNIP TXNRD1 UBC ULK1 ULK2 VDAC2 VEGFA VLDLR WIPI1 WIPI2 XBP1 YWHAE YY1AP1 ZEB1 ZFP36 ZFP69B ZNF419
Column: ijbsv17p0702s1.xlsx-Table_S1-Unnamed_2
Caption: Supplementary tables  Click here for additional data file

Genes (63): ABCC1 ALOX12 ALOX15 ANGPTL7 ASNS AURKA BID CA9 CAV1 CBS CDKN2A CDO1 CXCL2 CYBB DDIT3 DDIT4 DRD4 DRD5 DUOX1 DUSP1 EGFR FANCD2 FTL GPT2 HELLS HIF1A HNF4A IFNG IL33 IL6 LPIN1 MIOX MT3 MUC1 NCF2 NGB NOX4 NOX5 PLIN4 PML PRKAA2 PTGS2 RGS4 RRM2 SLC1A4 SLC2A1 SLC2A14 SLC2A6 SLC3A2 SLC7A11 SLC7A5 SOCS1 STMN1 TF TFR2 TFRC TNFAIP3 TP63 TRIB3 TXNRD1 VEGFA ZFP36 ZFP69B
Column: ijbsv17p0702s1.xlsx-Table_S2-gene
Caption: Supplementary tables  Click here for additional data file

Genes (210): ABCC1 ACO1 ACSF2 ACSL3 ACSL4 ACVR1B AGPAT3 AIFM2 AKR1C1 AKR1C2 AKR1C3 ALOX12 ALOX12B ALOX15 ALOX5 ALOXE3 ANO6 ARRDC3 ASNS ATF3 ATF4 ATG3 ATG4D ATG5 ATG7 ATM ATP5MC3 AURKA BACH1 BAP1 BECN1 BID BMAL1 BNIP3 BRD4 CA9 CAPG CAV1 CD44 CDKN1A CDKN2A CDO1 CEBPG CHAC1 CHMP5 CHMP6 CISD1 CISD2 CS CXCL2 CYBB DDIT3 DDIT4 DNAJB6 DPP4 DRD4 DUOX1 DUOX2 DUSP1 EGFR EGLN2 EIF2AK4 EIF2S1 ELAVL1 EMC2 ENPP2 EPAS1 FADS2 FANCD2 FBXW7 FH FTH1 FTL G6PD GABARAPL1 GABARAPL2 GABPB1 GCH1 GCLC GDF15 GOT1 GPT2 GPX2 GPX4 HELLS HERPUD1 HIC1 HIF1A HILPDA HMGB1 HMOX1 HRAS HSD17B11 HSF1 HSPB1 IDH1 IFNG IL6 IREB2 ISCU JUN KEAP1 KLHL24 KRAS LAMP2 LONP1 LPCAT3 LPIN1 MAFG MAP1LC3A MAP3K5 MAPK1 MAPK14 MAPK3 MAPK8 MAPK9 MT1G MTDH MTOR MUC1 MYB NCF2 NCOA4 NF2 NFE2L2 NFS1 NGB NNMT NOS2 NOX4 NQO1 NRAS OTUB1 OXSR1 PANX1 PCK2 PEBP1 PGD PHKG2 PIK3CA PLIN2 PLIN4 PML PRDX1 PRDX6 PRKAA1 PRKAA2 PROM2 PSAT1 PTGS2 RB1 RELA RGS4 RIPK1 RPL8 RRM2 SAT1 SCD SCP2 SELENOS SETD1B SIRT1 SLC1A5 SLC2A1 SLC2A12 SLC2A3 SLC2A6 SLC2A8 SLC38A1 SLC3A2 SLC40A1 SLC7A11 SLC7A5 SNX4 SOCS1 SP1 SQSTM1 SRC SRXN1 STAT3 STEAP3 STMN1 TF TFAP2C TFR2 TFRC TGFBR1 TLR4 TMBIM4 TNFAIP3 TP53 TP63 TRIB3 TSC22D3 TUBE1 TXNIP TXNRD1 UBC ULK1 ULK2 VDAC2 VEGFA WIPI1 WIPI2 YWHAE YY1AP1 ZEB1 ZFP36 ZFP69B ZNF419
Column: ijbsv17p0702s1.xlsx-Table_S4-ARGgene
Caption: Supplementary tables  Click here for additional data file

Paper: PMC7975700
